Paper: PMC9997987
Gene lists read by software from the paper's tables and supplementary files (Rummagene). Names were converted to human gene symbols, whatever the organism studied; row order is not kept.

Column: pone.0282672.s013.docx-0-Target_region; pone.0282672.s007.docx-0-Target_region; pone.0282672.s014.docx-0-Target_region; pone.0282672.s017.docx-0-Target_region
Caption: though the minimum number of 5x sites covered was never zero for either method (**S7 Table**)  Comparison of whole-genome enzymatic methyl sequencing (WGEM-Seq) and target-enriched enzymatic methyl sequencing (TEEM-Seq) in putative promoter regions.Libraries for three of the same individual superb starlings (BB-17168, BB-17501, and BB-14232) were sequenced using both methods. The number of shared CpG sites at 5x coverage or above and the mean DNA methylation levels from both methods are shown for each starling sample. Asterisks indicate genes for which more or less than 4000 bp of putative promoter regions were targeted.(DOCX)  Click here for additional data file
Genes (19): AR, AVPR1A, AVPR1B, CRH, DNMT1, DNMT3A, DNMT3B, EGR1, ESR1, FKBP5, GNRH1, MC2R, MC4R, NR3C1, NR3C2, OXTR, POMC, SERPINA1, UBN1

Column: pone.0282672.s012.docx-0-Target_region
Caption: on average 120 CpGs were covered above 5x across strictly 4 kb promoter regions (**S6 Table**)  Comparison of target-enriched enzymatic methyl sequencing (TEEM-Seq) and reduced-representation bisulfite sequencing (RRBS) in putative promoter regions.Libraries for seven of the same individual superb starlings (B-40881, BB-17168, BB-17411, BB-17455, BB-17501, BB-17532, and BB-14232) were sequenced using both methods. The number of shared CpG sites at 5x coverage or above and the mean DNA methylation levels from both methods are shown for each starling sample. Some target regions had very sparse RRBS coverage, resulting in low numbers of shared CpG sites (e.g., ESRI, GNRH1, GNRH2, MC4R, and SERPINA1). See S2 Table for the length of the putative promoter region targeted for each gene.(DOCX)  Click here for additional data file
Genes (18): AR, AVPR1A, AVPR1B, CRH, DNMT1, DNMT3B, EGR1, ESR1, FKBP5, GNRH1, MC2R, MC4R, NR3C1, NR3C2, OXTR, POMC, SERPINA1, UBN1

Column: pone.0282672.s008.docx-0-Target_region; pone.0282672.s015.docx-0-Target_region
Caption: and great tit (Parus major) reference genomes for the final myBaits kits (S1 and **S2**)  Location of exon bait targets in the superb starling reference genome.(DOCX)  Click here for additional data file
Genes (10): AR, AVPR1A, AVPR1B, CRH, EGR1, FKBP5, NR3C1, NR3C2, OXTR, POMC
